Paper: PMC12383545
Gene lists read by software from the paper's tables and supplementary files (Rummagene). Names were converted to human gene symbols, whatever the organism studied; row order is not kept.

Column: biomedicines-13-02044.nxml-Table_1-Gene_Factor
Genes (8): ACTC1, EZH2, GATA4, ISL1, MEF2C, MYH6, NKX2-5, TBX5
